Paper: PMC11759468
Gene lists read by software from the paper's tables and supplementary files (Rummagene). Names were converted to human gene symbols, whatever the organism studied; row order is not kept.

Column: 10142_2024_1525_MOESM1_ESM.xlsx-S8-Intersect_of_T_cell_related_DEGs_and_bulk-RNA_DEGs
Genes (58): EIF2AK2, GALNT2, IFI6, CTSC, ALG3, PES1, CTSZ, RETREG3, ZNF282, RPS6KA1, ACP5, OCIAD2, CCM2, PMEPA1, PARP12, PPM1G, MTX1, TACC3, SH2D2A, CYBC1, H1-10, ACOT9, LGALS3BP, PLSCR1, HTATIP2, NEU1, CXCL13, MCM5, PPP1R18, TMED1, LAYN, ISG15, SIPA1, IGFBP7, PIGT, BAX, PRDX4, ENO1, CNP, ACOT7, ARPC1B, CTSL, LY6E, KTI12, ECE1, SMS, VOPP1, GSDMD, SHKBP1, SEPTIN11, AP2M1, COMMD5, ZDHHC24, PRKD2, SLC16A3, TMEM179B, DPP3, TOX2

Column: 10142_2024_1525_MOESM1_ESM.xlsx-S9-Results_of_the_univariate_Cox_regression_analysis
Genes (15): PMEPA1, TMED1, SH2D2A, PRDX4, LY6E, SLC16A3, SMS, NEU1, ACOT9, OCIAD2, GSDMD, PPP1R18, ENO1, COMMD5, CTSL

Column: 10142_2024_1525_MOESM1_ESM.xlsx-S11-Unnamed_0
Genes (5): SH2D2A, PRDX4, GAPDH, PMEPA1, SMS
